Paper: PMC8021117
Source: Rummagene, which extracts columns of genes from supplementary tables. Genes are given as human symbols even where the study used another organism, and not in the table's order.

Column: jciinsight-6-139019-s159.xlsx-Goblet_cell_cluster-Gene
Caption: Supplemental Table 3
Genes (100): HES4, CDC42EP5, ST6GALNAC1, S100P, ATP12A, NHERF2, MUC1, SCGB1A1, SLC31A1, FAM114A1, LCN2, SLC5A8, C16orf89, CEACAM6, KRT18, ELAPOR1, RIMS1, TMPRSS4, BPIFB1, XBP1, SCNN1B, SERPINB3, STARD10, SLPI, S100A14, TSPAN13, GABRP, CRYM, CLDN10, ZG16B, F3, CXCL1, CEACAM5, KRT7, TFF3, SERINC2, SCNN1A, CD55, SERPINB11, STRA6, CAPN8, EPS8L1, NPDC1, SCGB3A1, ADH1C, MDK, TCEA3, FOXA3, TSPAN8, MUC5AC, GALE, SMIM31, VSIG2, CRACR2B, AQP5, WFDC2, TGM2, CLCA2, CREB3L1, AGR2, SELENBP1, MUC5B, KRT19, AKR1C1, ALPL, CP, DNAJC12, TMEM184A, RDH10, CCNO, TMEM45A, FUT6, S100A16, CST1, C3, SLC12A2, MGST1, PDE8B, PIGR, KLK11, GPRC5A, STEAP4, MAL2, CXCL6, CREB3L4, SLC15A2, ASS1, SLC6A14, SPDEF, CYP2F1, PRSS23, FCGBP, MSMB, CXCL17, SLC4A4, VMO1, ERN2, UPK1B, FAM3D, GALNT12

Column: jciinsight-6-139019-s159.xlsx-Basal_cell_cluster_1-Gene
Caption: Supplemental Table 3
Genes (100): ARHGAP23, CLDN1, IL33, IGFBP3, MMP10, S100A16, POSTN, ITGB4, KRT8, LAMB3, TNC, CMYA5, SLITRK6, SEMA5A, DAPL1, TACSTD2, SULT2B1, TSLP, CCND1, S100A14, SPARCL1, PHLDA3, RASSF9, ID1, KRT5, DST, PTPRZ1, ARL4D, S100A2, CX3CL1, DLK2, WNT4, LGALS7B, ECE1, KRT19, LGALS3BP, JUP, SERPINB4, ADH1C, AQP3, TSHZ2, MT1X, CLCA2, SDC1, A4GALT, CD9, CAVIN1, KRT17, KRT15, SERPINF1, SNCA, TRIP6, SERPINB13, HSPA2, CDH3, PKP1, FGFR3, FAT2, ADIRF, LOXL4, ADH7, EGFR, PRSS23, EMP2, TP63, MPZL2, NTS, GPRC5A, ISLR, TRIM29, KLF5, BCAM, ANOS1, C19orf33, AQP5, FLRT3, CXCL1, AOPEP, SOX2, TNS4, LAMA5, LGALS7, GPC1, SPINK5, F3, LRIG3, NOS2, EPAS1, SFN, MGST1, FMO2, MT1E, MET, SELENOP, PERP, HAS3, DSC3, RASSF6, KLK11, HSPB1

Column: jciinsight-6-139019-s159.xlsx-Basal_cell_cluster_2-Gene
Caption: Supplemental Table 3
Genes (98): TK1, NTS, DDX17, SLPI, MT-CO1, RPS24, GAPDH, HLA-C, RNF213, RPS9, SFN, RPL18A, MGST1, HLA-A, RPS28, AQP3, RPLP0, RPL3, RPS18, RPLP1, ARPC1B, ANXA2, RPS12, RPL32, CORO1A, CLSPN, RPL18, CCND1, MT-CO2, N4BP2L2, HLA-B, LCP1, RPS3, PTPRC, TYMS, CCNL1, PNISR, S100A2, KRT19, RSRP1, SON, SERPINB4, TMSB4X, POSTN, LGALS7, PCLAF, MKI67, HSPB1, RPL7, EVL, RPL13A, KRT6A, RPL36, BTG1, SERPINB3, CYBA, RPL10A, KRT5, ID1, JUND, DDX5, RPL29, ANKRD12, ARHGDIB, RPS2, KRT8, KRT17, RPL12, RPL35, LAPTM5, KLF6, TOP2A, MT1X, B2M, MT-ND4, CCL26, VIM, S100A14, RPS6, FOSB, RPL7A, FXYD3, HCST, SRGN, CD52, GSTP1, RPL37A, ADIRF, S100A11, MT-ND5, RPL8, S100A6, RPL41, KRT18, TXN, MT-ND3, RACK1, HLA-E

Column: jciinsight-6-139019-s159.xlsx-Ciliated_cell_cluster_1-Gene
Caption: Supplemental Table 3
Genes (98): CCDC146, BTG1, RPS27, PIGR, RPS12, CCDC170, ENKUR, CD52, RPL39, HOATZ, CFAP53, LCN2, IGFBP7, CLDN3, CFAP90, SPAG17, PRDX1, TMC5, TMSB4X, CORO1A, CAPS, TSPAN1, MNS1, TUBA1A, RPS18, RPL32, CFAP276, DYNLL1, CFAP263, KIF9, RSPH1, CIBAR2, CES1, RPS19, RPS3, S100A6, OMG, RSPH4A, S100A11, EZR, RPL28, IFT57, IFI27, SPMIP6, ZMYND10, ROPN1L, CAPSL, SNTN, MORN2, DYNLRB2, GSTP1, LCP1, CIMIP1, CD24, ERICH3, PRDX5, RPL10, RPLP1, CIMAP1B, DNAH5, ECRG4, DNAI4, RPS23, CFAP95, CIMAP3, CKB, NUCB2, RRAD, CFAP45, IGFBP2, TUBB4B, ACTB, CETN2, FXYD3, WFDC2, TMEM190, SPA17, CD59, AGR2, TEKT1, PTPRC, LRRIQ1, PIERCE1, SLPI, CALM1, HSP90AA1, DNALI1, RPL35, TPPP3, RPL13, SMIM22, SH3BGRL3, CFAP144, SCGB1A1, LGALS3, ARHGDIB, AGR3, DNAH12

Column: jciinsight-6-139019-s159.xlsx-Ciliated_cell_cluster_2-Gene
Caption: Supplemental Table 3
Genes (98): MOK, RABL2B, ABCA13, RFX3, TOGARAM2, CCDC39, CLMN, DRC3, DLEC1, TTLL10, CCDC40, SPAG17, CCDC170, FAM227A, DNAH6, CFAP251, DYNLT5, LDLRAD1, HYDIN, NBEA, SPEF2, DNAH5, CFAP46, ABCA5, NEK10, DNAH10, SPAG8, CCDC30, DNAH9, WDR49, DZIP1L, IFT38, DTHD1, TMEM67, CDHR4, CCP110, PRR29, CIBAR2, MAPK15, TSPAN19, C21orf58, KIAA2012, NEK5, ERICH3, DYNC2H1, CCDC17, RP1, EFHC1, TSGA10, ANKUB1, CFAP100, CFAP44, FRMPD2, CFAP53, CFAP54, DNAH12, CCDC146, CEP126, CFAP43, DNAH7, CCDC180, SLC44A4, ZNF440, CDHR3, AK9, IGFBP5, MUC4, FHAD1, DNAAF1, DNAH11, ADGB, STK33, CSPP1, DNAJA4, CFAP70, TMEM231, MS4A8, PROM1, CFAP157, CFAP91, ODAD1, DCDC1, DUOX1, DNAH3, LRRIQ1, SPATA18, NPHP1, PTRH1, SAXO2, TMC5, SYNE1, MUC16, CES1, ANKRD18A, CCDC78, ZBBX, INTU, DYNC2I1

Column: jciinsight-6-139019-s159.xlsx-Ciliated_cell_cluster_3-Gene
Caption: Supplemental Table 3
Genes (96): HLA-E, LRRC10B, CAPSL, RSPH1, FTH1, CIMAP3, CALM2, NUDC, RPS18, S100A6, CFAP263, PIERCE1, HMGN3, CALM1, S100A11, ATP5IF1, DYNLRB2, MLF1, CFAP90, CFAP144, KIF9, HSBP1, CATSPERD, CLXN, CETN2, IK, HSP90AA1, DNALI1, HOATZ, TUBA1A, LCP1, FAM229B, SNTN, DYNLL1, TMSB4X, CIMAP1B, MT-CO2, MORN5, NQO1, CIB1, CFAP95, SMIM22, GSTA1, IFI27, PRDX1, IFT22, PRDX5, GSTP1, PPIL6, HLA-B, CKB, UFC1, TEX26, FAM216B, AKAP14, DYNLT2B, DYNLT1, CCDC170, TMEM190, ECRG4, CFAP300, MORN2, SOD1, FAM81B, OMG, DSTN, GPX4, ANKRD66, SPMIP6, TPPP3, PTPRC, SPA17, C11orf97, ZMYND10, LGALS3, CAPS, RPS3, IFT57, RRAD, ROPN1L, CIMIP1, DYNLT4, WDR38, DYDC2, MT-CO1, CFAP126, ENKUR, TUBB4B, ANXA2, CIBAR2, CFAP276, CCDC146, BASP1, CD24, SERF2, CYSTM1

Column: jciinsight-6-139019-s159.xlsx-Ionocyte_cluster-Gene
Caption: Supplemental Table 3
Genes (96): CLDN25, SMOC1, JAM3, GABRB2, CSPG5, RET, RNF152, SRARP, TFPI, STAP1, TMEM38A, ADGRF5, PRSS2, RARRES2, SCUBE2, SHISA8, UNC13C, CLCNKA, PTPRG, ATP6V0D2, NCAM1, ATP6V1B1, PDE9A, SLC9A2, DMRT2, HES6, PHGR1, SDC2, SYT4, STAC2, FAM131C, CLCNKB, PTGER3, RBP1, ATP6V1C2, SLC14A1, TPD52, KCNH1, PCP4, THBS1, CFTR, AMN, PDE11A, SLC2A12, FOXI2, DGKI, CACNB3, ITIH5, ASCL3, PPP1R12B, FAT3, RUNX1T1, BEST3, PDE1C, CEL, KCNMA1, SCNN1B, C1orf115, NAV3, KCNJ12, SLC35F3, RCAN2, ATP6V0A4, PROX1, MUC20, ATP6V1G3, CCNJL, TFCP2L1, FOXI1, TMEM171, PCDH17, SFTPB, TUBB2B, CDH2, ADCY5, TMEM61, SCN9A, GPC6, DDX4, CLNK, ANK2, USHBP1, TMPRSS11E, PNMA6A, IGF1, HEPACAM2, FAM3B, RAMP2, SEMA3C, NOVA1, SCG2, MFSD6L, BSND, SYT17, EGFR, HSD11B2
